Source: Rummagene, which extracts columns of genes from supplementary tables. Genes are given as human symbols even where the study used another organism, and not in the table's order.

Genes (8): APOC1, APOE, CASS4, CCDC6, CLU, ECHDC3, EPHA1, ICA1L
Column: v1.xml-TABLE_2-Gene; v1.xml-TABLE_3-Gene; Supplementary_file_1.docx-6-Gene; Data_Sheet_1.csv--Gene_Name

Genes (6): DGKQ, EPHA1, JAZF1, MS4A4A, MS4A6A, RNF214
Column: v1.xml-TABLE_4-Gene

Genes (13): ADAM17, APOE, BLNK, MADD, MAPT, NTN5, NYAP1, RIN3, SORL1, SORT1, SPI1, TNIP1, ZCWPW1
Column: v1.xml-TABLE_5-Gene; Supplementary_file_1.docx-9-Gene

Genes (82): ABCA1, ABCA7, ABI3, ACE, ADAM10, ADAM17, ADAMTS1, AGRN, APH1B, APOC1, APOE, APP, BIN1, BLNK, CASS4, CCDC6, CD2AP, CD33, CELF1, CLNK, CLU, CR1, CTSB, CTSH, DGKQ, DOC2A, ECHDC3, EGFR, EPHA1, FERMT2, GRN, HAVCR2, HLA-DQA1, HLA-DRB1, HLA-DRB5, HS3ST1, ICA1, ICA1L, IL34, INPP5D, JAZF1, KAT8, LILRB2, LIME1, MADD, MAF, MAPT, MME, MS4A4A, MS4A6A, MYO15A, NCK2, NME8, NTN5, NYAP1, OTULIN, PICALM, PLCG2, PLEKHA1, PTK2B, RABEP1, RBCK1, RHOH, RIN3, RITA1, SCIMP, SHARPIN, SIGLEC11, SLC24A4, SORL1, SORT1, SPI1, SPPL2A, TMEM106B, TNIP1, TOMM40, TREM2, TSPAN14, TSPOAP1, USP6NL, WDR81, ZCWPW1
Column: Supplementary_file_1.docx-0-Gene

Genes (60): ABCA1, ABCA7, ABI3, ACE, ADAM10, ADAM17, ADAMTS1, AGRN, ANK3, ANKH, APH1B, APOE, APP, BIN1, BLNK, CASS4, CD2AP, CD33, CLU, CR1, CTSB, CTSH, DOC2A, FERMT2, GRN, HAVCR2, ICA1, IDUA, IL34, INPP5D, JAZF1, KAT8, LILRB2, MAF, MAPT, MME, MYO15A, NCK2, NME8, NTN5, PICALM, PLCG2, PLEKHA1, PTK2B, RBCK1, RHOH, SEC61G, SHARPIN, SIGLEC11, SLC2A4RG, SORL1, SORT1, SPPL2A, TMEM106B, TNIP1, TPCN1, TREM2, TSPAN14, WDR12, WDR81
Column: Supplementary_file_1.docx-0-Locus

Genes (22): APOC1, APOE, APP, BACE1, BIN1, C16orf95, CCK, CR1, DELE1, ELFN2, GMNC, LCT, MYO1G, NSD3, PSEN2, REM1, RNF214, RUSF1, SLIT3, UBASH3B, ZFP28, ZNF397
Column: Supplementary_file_1.docx-2-Gene

Genes (5): DGKQ, EPHA1, JAZF1, MS4A4A, MS4A6A
Column: Supplementary_file_1.docx-7-Gene

Paper: PMC13534049
